Gene lists read by software from the paper's tables and supplementary files (Rummagene). Names were converted to human gene symbols, whatever the organism studied; row order is not kept.

Genes (10): AGTR1, BDNF, CXCR4, DDC, DRD2, FOXA2, LEP, SLC18A2, TAC1, TH
Column: PD2025-2323585.nxml-Table_2-Gen_symbol

Paper: PMC12077966
